Paper: PMC12106045
Source: Rummagene, which extracts columns of genes from supplementary tables. Genes are given as human symbols even where the study used another organism, and not in the table's order.

Column: FSN3-13-e70256.nxml-TABLE_1-Unnamed_0; FSN3-13-e70256.nxml-TABLE_6-Gene; FSN3-13-e70256.nxml-TABLE_7-Gene
Genes (6): HSP90AA1 AKT1 ESR1 EGFR MMP9 CASP3
